Paper: PMC11822522
Gene lists read by software from the paper's tables and supplementary files (Rummagene). Names were converted to human gene symbols, whatever the organism studied; row order is not kept.

Column: ao4c05522.nxml-Table_4-Drug_Targets
Genes (44): GRIN1, AIM2, NTRK1, KCNA1, ASH1L, ADRB2, MAD2L2, ESR1, FGFR1, KCND2, KCNQ3, OPRM1, HTR3A, ADRA2C, CHRM2, ADRA1D, SLC6A3, ABCB1, FGFR4, CTSK, MAOA, KCND3, SLC6A4, ADRA1A, KCNH2, KCNQ2, CARTPT, FGFR2, CYP2D6, CYSLTR1, MAOB, CTSL, FGFR3, DRD1, PTGDR2, ABCB11, TBXA2R, ADRA2B, ESR2, KCNJ3, F10, C5AR1, OPRD1, NTRK2
